Paper: PMC8861457
Gene lists read by software from the paper's tables and supplementary files (Rummagene). Names were converted to human gene symbols, whatever the organism studied; row order is not kept.

Column: fmicb-13-747484.nxml--Unnamed_9
Caption: that made its mt genome longer than the other three species (Figure 3 and **Table 1**)  The list of mitochondrial genome annotation for four “putative new species”TCCGTGTTGGAACATTACTGCGTCGTTTGGGATCTTGCTTCATGTGCATTCGTATAGCAAACGTGATAA
Genes (12): GCA, GLYAT, TSHZ1, SFXN1, TBX1, CAT, DOCK11, GGT1, TGM2, GAA, QPCT, ITGA2B
